Source: Rummagene, which extracts columns of genes from supplementary tables. Genes are given as human symbols even where the study used another organism, and not in the table's order.

Genes (930): MAPRE1, CNOT1, RBM39, MRPS23, C4BPA, SCG3, MSN, NCBP1, TUT1, C2orf15, NOP9, SRSF2, POU5F1, RTN4, MRPS21, SLC1A5, BCAS2, HNRNPLL, THUMPD1, SRPK3, ERP29, LTA4H, PRPF39, PPP1CC, RPSA, RPL23, ZMAT3, CLK3, DDX1, RPS5, RARS1, CDKN2A, ABCF1, DNAJC2, FNDC3A, MTIF2, PTCD3, SRRT, CSRP1, TCP1, ZCCHC24, TRMT1, HNRNPA3, ARCN1, UTP4, CHORDC1, FTSJ3, NOL12, HMGCS2, WDR25, SUPT5H, POLR2B, RPL6, SPATS2L, SEC63, CHTOP, MBNL3, RPS10, ZNF598, SUPT6H, LUC7L, RBM28, AFF2, DIDO1, DUT, RAB14, RSRC1, CLTC, RALY, SPOUT1, TAF15, CAP1, ZNF326, LAMP1, SURF6, NSUN5, XAB2, DEK, CISD2, PRRC2C, EXOSC2, ZFP36L2, RPUSD2, AEN, ZCCHC8, CSDE1, XRN2, NUCLEOLIN, PDAP1, SEC24C, SNW1, PGK1, TFB2M, BRDT, SRSF7, ZNF593, HNRNPH3, FXR1, NOLC1, CAST, ADAR, CPSF4, PDIA4, MRPS5, DDX17, WDR36, RPS9, U2AF1, NGDN, CAND1, SRSF11, EIF3G, C19orf47, P4HB, LARS1, NOMO1, RBFOX1, RDX, RPL7A, RPL36A, NXF1, STAU2, HNRNPH2, ANXA11, ZC3H8, DUSP14, TPM4, PURA, TARDBP, PPP2CA, DHX9, PARP1, ANXA7, ZCCHC3, CELF6, YARS1, CSTF1, ADK, POLRMT, WDR3, EDF1, PRMT1, RRP1B, PPIH, RPL19, ILF3, PQBP1, HSPA1A, TRMT10C, MRPS14, PPIL4, FASTKD1, PCSK9, EIF4G1, AARS1, RPS6, FAM50A, PPWD1, LIN28A, DDX3X, ACTB, HNRNPUL1, HLA-A, KRR1, ACSL3, RRM1, NOC2L, TNRC6B, ACTR3, MECP2, ZC3H13, URB1, EIF4G2, RRBP1, PDIA3, UBFD1, MRPL44, RPL38, RBFOX2, ACTN4, LSM14B, STAU1, SON, SNIP1, RANBP1, TNS1, HMGB2, COL14A1, DDX5, MRPL39, XIRP1, DHX29, PRPF4, RRAGC, CCT7, EIF4B, VCP, MKRN2, EIF2S1, RPS18, IPO4, CELF5, CBR1, PEF1, C14orf93, EIF3L, GAR1, CAPZA1, PTCD2, CLK2, MRPL22, ELAPOR1, MGST3, PGAM1, ARHGEF1, TBL2, ASNS, MAGOH, CWC15, MKI67, RBM27, CPNE1, SLC25A11, YWHAQ, DBR1, ZNF768, S100A4, HTATSF1, ST13, C1orf52, PRPF31, HARS2, HNRNPD, DNTTIP2, R3HDM1, NMD3, SRSF8, SSR1, LAS1L, GPATCH1, SYNE1, FUS, SYNCRIP, PPIB, UTP11, NOP2, AKR1C3, AP2A1, MFAP1, ZFR, SF3A1, MAP4, RPS25, PDCD6IP, PCID2, MDH1, CSTF2T, CPSF7, CAVIN1, PUM2, IMMT, ATXN2L, RBM25, PNO1, POLR2F, ZRSR2, ZNHIT6, USO1, RPL30, HNRNPA1, RBM12, SPTBN1, RBMXL1, ANKRD17, PPAN, CIRBP, RBM3, NOP58, SART1, NUSAP1, UBA1, CRKL, NAF1, ZC3H14, CDC5L, THOC5, DHX34, HSP90AA1, SDHA, YARS2, SLC25A6, FAU, MARK2, TRA2A, CLIC1, RNPS1, CHD2, TSR1, RPL27, HNRNPUL2, GEMIN5, HDLBP, SRSF6, DDX10, RPL7, ZRANB2, BOP1, PNN, DYNC1LI1, MYO1C, MRPL41, DDX18, WARS1, MRPL19, ANXA6, GOT2, VDAC1, HNRNPA1L2, SF3B1, MYO5A, ACTN1, PRPF3, ZCRB1, MTREX, PRMT7, NGRN, YWHAH, SNRPA, WDR83, CAPRIN1, RPL17, TIAL1, U2AF1L4, PIN4, NOP14, PAFAH1B2, TFIP11, TSEN54, THOC1, PRR3, PHGDH, RPL9, YWHAG, LLPH, SRPRB, AQR, TOP3B, TCOF1, ZNFX1, UTP14C, UCHL5, CPNE3, PSMA2, CDC42, NOL3, SEC22B, PURB, GSPT2, PRPF8, CEBPZ, CALR, SNRPA1, USP36, RRS1, CKAP4, REPIN1, SNRPF, ETF1, RBM19, PAK1IP1, SORBS2, ADD1, ZFC3H1, SRP72, PTPN1, ZNF346, YWHAB, RBMS3, SSR4, DCN, KPNB1, PCBP1, PPRC1, XRN1, NUFIP2, ABT1, PKN2, DHX57, DNAJC21, SLC25A5, MSI1, PUM1, SDAD1, IARS1, FLNA, RPS27A, POLR2J, RAB10, MRPS35, CDK12, RBM6, METAP2, PABPC5, TENT5A, RRP7A, EIF3A, GRN, SUB1, MRPL42, RPL29, RAB7A, DAZAP1, G3BP2, HSPA9, JMJD6, DDX27, EIF5, TARS1, PRMT5, DDX50, CPSF2, RBM10, G6PD, HADHB, PPP1R8, PRDX2, ZC3H7B, NIT2, HNRNPU, ILF2, SND1, SRPRA, PHAX, ATP5F1C, PPP2R2A, FLYWCH2, USP10, XPO5, TRIP6, PARP12, WDR5, USP5, CELF2, PCDHGA9, RPL11, EIF5B, ZC3HAV1, TRMT2A, PTCD1, BAG4, TENT4B, ISG20L2, MRPL10, RPS8, SNTB2, WBP11, FNDC3B, LASP1, RBMX, SFPQ, DNM1, SEC61A1, NPM3, RNPC3, ATP1A1, REXO4, PRDX6, COTL1, TCERG1, G3BP1, RAC1, TNPO1, PPARGC1A, SLC7A5, ACIN1, PRKRA, FYTTD1, CPEB3, PARN, PPIE, AKAP1, RPL18, RPS28, NOL10, LRP1, MYEF2, POP1, ELAC2, TSLIG3A, CWC27, SNRPE, HELZ2, NUP155, ROCK2, SERBP1, MRPL45, TES, STT3A, GOLGB1, RPL14, DDOST, PDCD7, HELZ, CS, HMGN5, PAPOLA, RTCB, RPL27A, CELF3, TXN, HSPA5, GANAB, DARS1, DDX21, PPP4R2, RPS24, CPEB2, MRPL3, H4C1, MRPS27, SRRM2, RPS2, MAGED2, RRP1, CDC42EP4, SECISBP2, APOBEC3C, GNL2, MSI2, RADX, TLN1, MCM5, ALDH6A1, CSNK1E, HSPA8, SECISBP2L, TSEN2, SCAF1, NAP1L4, CLP1, SOAT1, SF1, EIF4E, RPS27, TFAM, PRPF38B, SNRNP200, UGDH, RPL13A, DDX47, PABPC4, SRSF3, BZW1, RPS15, MDN1, PRDX1, GSPT1, KRI1, SAFB2, WDR75, MBNL1, RBM23, ALDH18A1, TOP1, OTUD4, PABPC1, EWSR1, AKAP8L, SNRPG, FBL, ZC3H15, RPL12, FXR2, PSMC1, H1-4, ZNF638, NMT1, CDC40, IPO7, LRRC59, EIF5A, FASTK, ANKHD1, RBM24, BST2, KHDRBS1, CLK4, CTNNA1, HUWE1, EEF1A1, CANX, HMG20B, MOV10, DHX8, YTHDF3, RBM41, RPL31, RBPMS2, SRP68, RPL35A, SUMO1, PTBP1, RPS3, POLR2C, SUGP2, CLK1, RPS19, RBM47, YJU2, APEH, UBE2L3, SARNP, CCDC12, SMU1, MACF1, TRMT1L, RCC2, RPN1, DDX52, UTP15, RPLP1, DDX24, STRAP, POLR1F, CASC3, BUD13, CCDC47, PCF11, IPO5, BCCIP, DDX46, GDI2, PTRH1, UTP6, CCT4, RTF1, KIF1C, SBDS, UBE2N, USP7, UPF3B, PSPC1, XPOT, RPS16, SMN1, NUDT21, C12orf43, FAM120A, TSLIG3B, RBM14, SF3B3, MTDH, HEATR1, GRB2, H1-10, ISY1, MRPS31, DPYSL2, NARS1, SRSF1, PRDX4, IGF2BP2, EIF2AK2, BUD23, CCT5, MAGOHB, RC3H2, TRPT1, HNRNPDL, RPL37A, NQO1, NOMO3, CCDC137, CPT1A, MEX3A, MCM6, AHNAK, HSPA1B, PPP1R9B, ALKBH5, THOC6, DUSP11, NUP42, RPS14, CNN3, TEX10, DDX55, WTAP, SRP19, ZNF207, RRP9, A1CF, SCNM1, RBM4B, MRM1, GEMIN8, DDX6, CCDC9, UTP20, EIF3C, SRP54, HSP90B1, SUPT16H, C1orf35, CPSF3, DAD1, SARS2, FASTKD4, KCTD12, HK2, DDX42, RBFOX3, PLRG1, IMP3, HOXB6, TRNAU1AP, ECH1, XRCC5, DIS3, RBM33, CRNKL1, PUS1, RPS17, ADARB1, GIGYF2, POLR2H, DUS3L, CWC25, EXOSC6, FASTKD5, AKAP8, SEC23IP, RBBP6, DHX35, ZNF579, DDX56, CPSF1, SNRNP70, LRPPRC, RBM5, EIF2S3, RBM45, HNRNPH1, CCT3, ARL6IP4, RBM17, ASCC3, ATP5F1A, SRFBP1, RIMS1, RPS20, SRSF4, RPS7, NVL, CORO1C, KARS1, SF3A2, C1QBP, VPS35, MEX3B, SEC23A, NUCKS1, PPIL1, SNRNP27, EED, HNRNPA2B1, PCBP4, SURF4, SNRPD2, WDR6, RAN, DNAJC8, RPS11, RSRC2, TSNAX, PABPN1, SURF2, HDAC2, EIF4H, XRCC6, ALG13, RPL23A, FBRSL1, RPL13, EIF2A, DDX51, SUPV3L1, PRPF40A, BICC1, SRPK2, KYAT3, BCLAF1, VASP, LDHB, SLU7, PAFAH1B1, LARP4B, HACD3, RPL36, UNK, RPS15A, MRPL2, DIAPH1, PSAT1, MANF, PSMB5, LSM7, PWP1, HSP90AB1, MTO1, RPL32, CNOT4, PPIG, HEATR6, CDK11B, TIA1, RPL7L1, POLR2D, YTHDC1, EIF4A1, MBNL2, ELAVL3, DLD, SMC1A, CGGBP1, ACLY, LARP1B, GFM1, L1TD1, DYNC1H1, CCDC59, ABCD3, ANXA1, EXOSC10, MAT2A, NIP7, RPL8, NOP16, SRSF5, PKM, NLRP11, MEX3D, RNPEP, MDH2, CPSF6, RPL24, H1-3, DHCR7, MATR3, AKR1A1, EXOSC9, YWHAE, CPEB4, PTBP2, GRSF1, MTCH2, SAFB, NASP, NNT, VCL, GNL3L, FASTKD3, PRKDC, LARP4, YLPM1, SCAF11, RPL18A, MRPS24, RPS21, MYBBP1A, PRPF40B, RBM4, MRPS26, URB2, POLR2A, OLA1, RPL28, EIF2S2, RAP1A, DHX16, GCN1, PGD, U2AF2, MTHFSD, DNAJC17, MRPS30, PHB1, DSP, TMEM33, IQGAP1, TNRC6A, RPL21, DHX36, MYH9, RPUSD4, PRPF18, RPL35, EIF5A2, RARS2, BMS1, CFAP65, ARF1, GRWD1, CBX3, LUC7L3, SF3A3, NOP53, PABPC4L, OASL, KTN1, NOL11, HLTF, ZC3H11A, NAA15, API5, UBE2I, THRAP3, APOBEC3H, HSPG2, NOP56, EPRS1, FCF1, EIF1AX, FKBP4, SNRNP35, PDIA6, HSD17B4, LYAR, NOMO2, GNL3
Column: 41525_2020_159_MOESM18_ESM.xlsx-PRAD_Only-Unnamed_1
Caption: significantly different expression between the clusters (Supplementary Fig. 4d and Supplementary Data 16 and **17**)  Supplementary Data 17

Genes (219): VIRMA, UBFD1, ATXN2L, CLK2, UNK, APEH, LSM3, XRCC5, PHAX, RBM23, ZC3HAV1, NUCLEOLIN, HLTF, NAA15, CSTF2, TCEA1, PCF11, XRN2, DDX55, NUP42, NOL12, MRPL15, RBM39, CLK3, PAFAH1B2, HNRNPK, GDI2, PRKDC, DPYSL2, ARL6IP4, TNPO1, CAP1, FLNB, SRPRA, PSMC1, EIF4E, PABPC4L, PDIA6, MYO5A, SRSF2, NOL3, RAP1A, HNRNPH1, TSLIG3A, PRPF4, DDX56, SUPT16H, HUWE1, MATR3, NUP160, NMD3, SEC23A, PSMA6, ZMAT2, CAPRIN1, EIF4G3, DDX3X, PRMT5, NOMO1, DNAJC8, MAP4, SRSF6, SLU7, YWHAQ, NOP2, MFAP1, TIAL1, TSEN54, ANXA6, POU5F1, SARNP, RC3H2, CELF6, HNRNPR, SPTAN1, MACF1, PRPF39, DAZAP1, MAPRE1, MTDH, SNTB2, U2AF1, DDX1, PNN, G3BP1, U2AF1L4, API5, SF3A3, CLK1, DDX47, ZC3H11A, DDX17, POLR2H, CANX, ACIN1, ZFC3H1, RBM25, LUC7L, SMC1A, TSLIG3B, IPO5, DDX51, DYNC1LI1, CLK4, PRPF40B, YWHAG, PRPF3, ACAT1, PGAM1, FYTTD1, ZCCHC24, FSAF1, CPSF2, RBPMS2, ZCCHC8, ZC3H8, NAF1, ANKHD1, RBM34, SFPQ, ARHGEF1, ADD1, GTPBP10, RBFOX2, DUS3L, YWHAZ, EIF2S1, NXF1, MBNL2, PABPC5, TIA1, HADHB, RBM15B, DDX10, LUC7L3, BCAS2, NOMO2, SNRNP70, SRSF11, RAB10, STAU2, PPWD1, SRSF5, RAB14, CHTOP, KCTD12, FNDC3B, RDX, DYNC1H1, HNRNPLL, MDH1, HSPA8, PTBP2, PGD, ETF1, GEMIN5, R3HDM1, EIF4A1, ARCN1, NOMO3, SLBP, AKAP8L, CPNE3, GANAB, TSEN2, RBM6, TRMT1, RBM33, TRA2A, RNPC3, KRI1, RRM1, IQGAP1, PAFAH1B1, PTDSS1, TRMT2A, SRRT, RTN4, SUGP2, CSTF1, SRRM2, HNRNPH2, QKI, DHX34, LSM14A, YWHAB, EIF5B, RBM5, RPL22L1, ZRANB2, THRAP3, COL14A1, PABPN1, YLPM1, DDOST, STT3A, FCF1, SNRNP40, MTHFSD, CSDE1, TFAM, SRP72, SRPK3, TNS1, DHX29, SAFB2, TCERG1, SNRPA1, RTF1, EIF2AK2, SNW1, PPP1R8, CDC42, DDX6, RBM7, EIF4G2, ZNHIT6, ILF3, PRR3
Column: 41525_2020_159_MOESM18_ESM.xlsx-PDAC_KIRC-Unnamed_1
Caption: significantly different expression between the clusters (Supplementary Fig. 4d and Supplementary Data 16 and **17**)  Supplementary Data 17

Genes (220): RBMS3, BCAS2, NAF1, SNW1, PTBP2, PGD, ACIN1, SUGP2, TNS1, PPP1R8, RBM23, HNRNPDL, AHNAK, CLK1, LRP1, DUS3L, CWC25, BUD13, TRMT1, TRPT1, HNRNPH1, PSMC1, STAU2, ZC3H8, RBFOX2, PAFAH1B2, DDX51, ADARB1, DHX29, SFPQ, TSEN54, PGAM1, DIDO1, SLU7, SRP72, SRPRA, RRM1, YWHAG, ANKHD1, ATXN2L, PABPC4L, MATR3, TSLIG3B, CSDE1, SRSF5, STT3A, PNN, DYNC1H1, UBFD1, AKAP8L, RBM33, EIF4A1, SAFB2, DAZAP1, TRMT2A, PPWD1, MTDH, POU5F1, RC3H2, GNL3L, IQGAP1, PABPN1, TSLIG3A, RAB14, PRPF4, YWHAB, SYNE1, UNK, ACTN1, DHX34, DDX6, XRN2, EIF5B, CPSF2, DDX17, RAP1A, YLPM1, MAT2A, ALG13, ZNHIT6, FNDC3B, DDX55, PTCD3, S100A4, ARL6IP4, RBM5, PDIA6, SRSF11, DDX1, EIF2S1, CSTF1, NOL3, MACF1, NMD3, DHX57, PRKDC, ZNF207, RBPMS2, KCTD12, ILF3, KRI1, CPNE3, MDH1, CDC42, SF3A3, FCF1, CAPRIN1, MFAP1, DDX10, FYTTD1, PAFAH1B1, DNAJC2, SNRPA1, MBNL2, PCDHGA9, XRCC5, YWHAQ, RBM39, MCM6, EIF4G2, GDI2, MAP4, CLK4, HNRNPH2, CLK3, ZCCHC8, NXF1, ZRANB2, NOP2, PCF11, HADHB, MAPRE1, TCERG1, ZC3H11A, PRMT5, SRRM2, LUC7L, CHTOP, HNRNPLL, NUP42, U2AF1L4, IPO5, NOL12, EIF4E, HSPA8, PABPC5, DNAJC8, COL14A1, NOMO1, ARHGEF1, NOMO3, SUPT16H, RBM25, ZCCHC24, FLNA, RAB10, RBM14, GANAB, PRPF40B, TFAM, ANXA1, RDX, RBM6, TIAL1, TRA2A, G3BP1, DDOST, SRRT, DDX47, DPYSL2, DYNC1LI1, RTF1, SNRNP70, HUWE1, SRSF2, TNPO1, ETF1, MTHFSD, NOMO2, SLC7A5, SRSF6, THRAP3, TPM4, SARNP, PHAX, TIA1, ZC3HAV1, RTN4, GEMIN5, RNPC3, SMC1A, SRPK3, CAP1, ZFC3H1, ANXA6, APEH, ARCN1, LUC7L3, ADD1, PRPF39, NAA15, HLTF, PRR3, TSEN2, DDX56, CELF6, API5, SEC23A, R3HDM1, SNTB2, CLK2, U2AF1, CIRBP, NUCLEOLIN, MYO5A, DDX3X, PRPF3, EIF2AK2, POLR2H, CANX
Column: 41525_2020_159_MOESM18_ESM.xlsx-PDAC_PRAD-Unnamed_1
Caption: significantly different expression between the clusters (Supplementary Fig. 4d and Supplementary Data 16 and **17**)  Supplementary Data 17

Genes (624): RBM33, C1orf35, RAP1A, GEMIN8, RC3H2, NOP58, PAFAH1B1, XRCC5, SERBP1, MSI1, DDX50, SEC23IP, CDC42EP4, SEC22B, PUM2, RTCB, TLN1, FYTTD1, UTP20, SFPQ, RBPMS2, BOP1, NASP, AKAP8L, UBA1, ADD1, CAND1, TSEN54, PPP1R8, ADK, LDHB, SRP68, WBP11, PRMT5, EIF3C, PRKDC, SMN1, UPF3B, SUB1, RBM41, XRN1, ISG20L2, TIAL1, ZC3H15, NNT, DDX1, SLU7, NMT1, CLK1, MRPS35, ZC3H14, TFIP11, SEC61A1, U2AF1L4, DYNC1H1, TIA1, MYEF2, RDX, SNRPA1, CAST, KRR1, ABCF1, HADHB, UTP14C, RBM19, MRPL45, HNRNPU, CCT3, ZCCHC24, SND1, TSEN2, PNO1, TRIP6, DDX3X, MRPL44, HDLBP, DDX18, ZC3HAV1, MECP2, SSR1, MDH1, ALDH6A1, NUCLEOLIN, PPP1CC, R3HDM1, MSN, TUT1, GOT2, PDIA6, RSRC2, CPEB3, RBM4, ROCK2, SRSF11, PPP2CA, TRMT10C, MTDH, LSM7, ATP5F1C, RBM3, TCERG1, SNW1, JMJD6, DDX56, UTP6, ARHGEF1, HNRNPLL, C1QBP, NOP9, THOC6, SMC1A, PRKRA, CPEB4, CELF3, FCF1, WDR83, EEF1A1, BCAS2, SRP54, PGK1, CLK4, ACTB, PRPF3, SARNP, TMEM33, ZCRB1, SEC24C, IPO5, SEC63, AKAP1, TARS1, EIF3A, SF3B3, SRSF8, NAP1L4, SNRNP70, MANF, ZMAT3, DDX55, EIF4G2, APEH, MYO5A, PRR3, ACSL3, ANXA11, FXR2, GCN1, MRPL42, NUDT21, MRPS24, TENT4B, ZRANB2, ZC3H11A, PPIL1, POLR2B, SRRM2, ILF3, TRMT1L, MACF1, DYNC1LI1, EPRS1, SNRNP200, POU5F1, HNRNPA2B1, BMS1, ZC3H13, SMU1, SUMO1, ACIN1, RARS2, MTCH2, ZFC3H1, PNN, ALKBH5, ACLY, HTATSF1, ZNHIT6, CPSF6, CANX, SRSF2, ACTR3, RPUSD2, CORO1C, PGD, RAB14, DBR1, ACTN4, NUP155, SRSF7, FNDC3A, ZC3H7B, POLR2C, CAP1, UGDH, RBM17, CPT1A, YWHAQ, MAGED2, RRM1, PTCD1, DSP, RBM6, PABPC4L, RBBP6, LASP1, G3BP2, USP10, DNAJC8, GFM1, THOC1, MEX3A, YWHAH, HDAC2, SEC23A, DDX51, APOBEC3H, OTUD4, DIS3, CPSF7, TRMT2A, GRSF1, SNIP1, DNAJC21, IMMT, MYH9, SURF4, CDC42, PDIA3, MRPL3, CEBPZ, HSP90AA1, RAN, MRPS23, RBM47, RBM4B, MRPL19, RIMS1, MATR3, NARS1, DDOST, UTP4, EWSR1, YWHAG, HSD17B4, RPN1, KRI1, AARS1, DNTTIP2, ZC3H8, HSPA9, ILF2, FXR1, HSP90AB1, EIF2A, CGGBP1, PSMB5, RTN4, CWC27, EIF4H, PKM, PRPF38B, TSLIG3B, ZNF598, PABPN1, HSPA5, DHX36, DDX47, UBE2N, C1orf52, DHX16, PTBP2, RBFOX3, CSNK1E, RAB10, MBNL1, VDAC1, MRPS14, NOL12, FAM120A, ATXN2L, POLR1F, SNTB2, CLP1, TFB2M, API5, CSRP1, WDR3, SUGP2, LARP4, GRWD1, SYNCRIP, WDR75, PPIL4, EIF4B, KARS1, YTHDF3, ARF1, SCNM1, SDAD1, PAPOLA, TSNAX, PUS1, PCF11, YARS1, ANKHD1, PPARGC1A, ERP29, TNPO1, ARL6IP4, AQR, EIF4A1, PHB1, DHX8, ZRSR2, MTHFSD, RSRC1, CDC40, DNM1, UBFD1, DDX46, MRPL10, POLR2F, RBM25, PRPF18, GRB2, TES, SF3A1, PRPF39, CPNE3, STRAP, NVL, PSMC1, LUC7L, RBMXL1, MKRN2, GIGYF2, SF3A2, PGAM1, UBE2L3, RBM23, GPATCH1, NCBP1, MFAP1, ZFP36L2, WDR25, C12orf43, PARP1, ATP1A1, CLK3, SRPK2, CRKL, HUWE1, PHAX, SNRPA, LARS1, PRMT7, MYBBP1A, SPTBN1, RAC1, ABCD3, LTA4H, RNPC3, NMD3, CPSF1, USP5, LAMP1, STAU2, EIF4E, DDX24, CISD2, LLPH, KIF1C, PAK1IP1, TEX10, MTREX, PUM1, BAG4, CHORDC1, CSTF2T, DEK, SRP72, LRPPRC, PPWD1, TRNAU1AP, CAPRIN1, ZFR, PRDX6, HNRNPA1L2, RBM28, RRBP1, STT3A, DUS3L, KYAT3, SOAT1, DLD, TRA2A, RTF1, SUPT16H, SRSF4, FBRSL1, RPL7L1, UTP11, PRPF40B, SRFBP1, RBFOX2, CCT4, GOLGB1, NOLC1, SCAF11, PARP12, TOP3B, CNN3, SNRNP27, NAF1, NOL3, VCL, COL14A1, PLRG1, TOP1, STAU1, PURA, CCT5, EIF5A2, U2AF1, GDI2, HACD3, RRAGC, THUMPD1, PRPF4, MDH2, NOMO2, ZNFX1, METAP2, EIF1AX, USP7, ANXA6, HLTF, SRSF5, SLC25A11, IQGAP1, POLR2A, SLC25A6, ZCCHC8, CLTC, TFAM, DDX21, NOP2, CS, IPO4, ST13, LUC7L3, SECISBP2L, MBNL3, DNAJC17, CRNKL1, CPSF2, DUSP11, DHCR7, CDC5L, POLR2H, RBM45, RBM12, TARDBP, CALR, DHX29, SARS2, ZNF579, YWHAB, DHX9, GEMIN5, NOMO1, VPS35, EIF5B, NUCKS1, RBM27, OLA1, FASTK, DDX6, CCDC137, ASCC3, ANKRD17, FASTKD5, PDCD6IP, BRDT, CNOT1, PRPF40A, CSDE1, PRDX2, PPP2R2A, RBM39, TCP1, EIF2S1, VCP, UNK, PWP1, DPYSL2, RARS1, SF3B1, GRN, MAPRE1, DDX10, KPNB1, SF3A3, PRPF8, EIF2AK2, H1-3, BZW1, NGRN, CCDC47, ARCN1, CPSF3, DARS1, TNRC6A, POLR2D, TNS1, MAP4, EIF2S2, NOMO3, CTNNA1, LRRC59, TSLIG3A, PEF1, USO1, CPNE1, DAD1, SRRT, SAFB2, URB2, ZNF326, NOP14, PCBP1, SUPT6H, MBNL2, DDX17, RPL21, SLC25A5, MRPS30, DIAPH1, RBM5, EIF5, UCHL5, FNDC3B, XRN2, ANXA7, FKBP4, HSPA8, SRPRA, ATP5F1A, PPP4R2, CBR1, HNRNPA1, AKAP8, PARN, SRSF6, DHX34, ETF1, PABPC5, PAFAH1B2, GSPT1, PCID2, IARS1, RAB7A, NOL10, DDX52, CHTOP, NXF1, HNRNPUL1, RNPEP, WARS1, CSTF1, YARS2, SCG3, SORBS2, CELF6, GANAB, YLPM1, DDX27, EIF4G1, MSI2, DAZAP1, THRAP3, KHDRBS1, PRDX1, NOL11, CHD2, SBDS, TSR1, XRCC6, TBL2, CCT7, G3BP1, AEN, GSPT2, NAA15, PPAN, ADAR, DDX5, PRDX4, XAB2, CNOT4, SRPK3, IPO7, EIF3L, MRPL39, MRPS27, H1-4, HNRNPH1, HSPG2, HNRNPH2, CDK12, NOP56, UTP15, FUS, KCTD12, TRMT1, MOV10, SDHA, HSP90B1, KTN1, YWHAE, CLK2, NUP42, SRPRB, NIP7
Column: 41525_2020_159_MOESM18_ESM.xlsx-KIRC_PRAD-Unnamed_1
Caption: significantly different expression between the clusters (Supplementary Fig. 4d and Supplementary Data 16 and **17**)  Supplementary Data 17

Genes (193): PRPF3, SRPK3, ANKHD1, UNK, IPO5, NAA15, HNRNPH2, HNRNPH1, CSDE1, STT3A, TNPO1, SNRNP70, ZFC3H1, COL14A1, NOL3, UBFD1, NOMO2, TSLIG3A, ZC3H8, PNN, API5, EIF5B, MAP4, GANAB, HADHB, SARNP, ANXA6, G3BP1, SNRPA1, ZRANB2, MYO5A, RBM6, PABPC5, RAP1A, ZNHIT6, SRP72, SF3A3, DDX51, EIF2AK2, CLK2, TSEN2, STAU2, DDX6, RBM23, CAP1, PGD, RBM25, RBM33, PDIA6, ACIN1, PGAM1, HLTF, KRI1, POLR2H, PRR3, MDH1, GDI2, PTBP2, TFAM, XRCC5, PPWD1, SRRM2, YWHAG, DNAJC8, XRN2, PPP1R8, PABPN1, THRAP3, DYNC1LI1, PCF11, YWHAB, CPSF2, RBM5, ADD1, PSMC1, R3HDM1, SMC1A, ARHGEF1, PRPF4, DPYSL2, NMD3, IQGAP1, ZC3H11A, HUWE1, PHAX, SUGP2, RTN4, YWHAQ, FYTTD1, NUCLEOLIN, SRSF6, RDX, PRMT5, CAPRIN1, DDX3X, SRPRA, APEH, RRM1, DDX10, SAFB2, DAZAP1, CDC42, BCAS2, EIF4G2, SEC23A, RAB10, KCTD12, RBM39, AKAP8L, NOMO1, MTDH, SUPT16H, NUP42, TIAL1, PRPF39, U2AF1, EIF2S1, NOP2, SFPQ, EIF4A1, RTF1, NXF1, DDX47, POU5F1, DDX56, CELF6, CPNE3, HSPA8, SRRT, ARCN1, CLK1, PABPC4L, YLPM1, ZC3HAV1, LUC7L, MATR3, CANX, DDX17, MFAP1, RC3H2, DYNC1H1, PRPF40B, RAB14, PRKDC, TRMT2A, ILF3, ETF1, RBPMS2, CSTF1, ZCCHC8, DDX1, LUC7L3, ZCCHC24, EIF4E, CLK4, FCF1, ATXN2L, NAF1, TSEN54, NOL12, MAPRE1, TRA2A, SNW1, FNDC3B, DHX34, TIA1, NOMO3, TRMT1, DDOST, MACF1, SRSF11, CHTOP, RBFOX2, RNPC3, DUS3L, DDX55, SRSF2, DHX29, HNRNPLL, U2AF1L4, PAFAH1B1, SLU7, ARL6IP4, SNTB2, GEMIN5, CLK3, TNS1, MTHFSD, TSLIG3B, PAFAH1B2, SRSF5, MBNL2, TCERG1
Column: 41525_2020_159_MOESM18_ESM.xlsx-194_commom_RBPs-Unnamed_1
Caption: significantly different expression between the clusters (Supplementary Fig. 4d and Supplementary Data 16 and **17**)  Supplementary Data 17

Paper: PMC7733475 (part 6 of 6)
